Paper: PMC11730523
Gene lists read by software from the paper's tables and supplementary files (Rummagene). Names were converted to human gene symbols, whatever the organism studied; row order is not kept.

Column: 12967_2025_6082_MOESM3_ESM.xlsx-table_S1_xls-Unnamed_1
Genes (20): ATR CCND1 CDH1 CDK12 ERBB2 ESR1 EXT1 FOXA1 GATA3 LRP1B MYC NBN NF1 PIK3CA RAD51C RB1 RECQL4 SPOP TOP2A TP53
